Paper: PMC4365171
Gene lists read by software from the paper's tables and supplementary files (Rummagene). Names were converted to human gene symbols, whatever the organism studied; row order is not kept.

Column: ncomms5726-s4.xls-ncomms5726-s4-Gene
Caption: Supplementary Data 3A list of the hyper-edited sites in coding regions. A CSV (comma-separated values) file describing the 728 hyper-edited sites located in coding regions we detected in the Illumina BodyMap 75bp reads. Sites are listed with annotations as Annovar records
Genes (136): ACBD4, ADAMTS12, ADH1C, AGO4, AKAP13, AMOT, ARL1, ARMCX2, ASCC1, ASNS, C16orf89, C22orf39, CCDC180, CCDC88A, CCNI, CCNK, CFAP36, CKAP5, CLCN3, CRBN, CRELD2, CSNK1A1, CTSL, DBI, DCAF11, DCAF8L2, DCN, DCUN1D5, DDX5, DNAJA4, DUOXA1, EEF1A1, ELAC2, ENG, EXOSC9, FAM193A, FLOT1, FMO5, FN1, FNDC3B, FPR2, GATA6, GBA2, GSPT2, H2AC21, HIF3A, HLA-B, HLA-C, HLA-DQA2, HLA-G, HSD17B11, HSP90AA1, HSP90AB1, HSPA1L, HSPA5, IL12RB1, IWS1, KIF13A, LAMA4, LMO7, LRPPRC, LYSMD3, MAP4K3, MAZ, MRPL37, MRPS22, MTHFD2, MTIF3, MYO1D, MYOF, NARF, NID2, NOP2, NOP56, PABPC3, PACRG, PAIP2B, PCCA, PDE8B, PDIA6, PIGP, PIK3C3, PLIN4, PLPP1, PMPCB, PPP1R1A, PSIP1, PTGDS, RNF128, RPP30, RPS18, RPS8, SEC61G, SELENON, SERPINB6, SF3B2, SIAH1, SLFN12L, SMARCAD1, SMG1, SNX25, SORBS1, SPARCL1, SRP54, SRP9, STAMBP, STARD6, SYNPO2, TIGD7, TMEM18, TNFRSF14, TOP6BL, UBE2N, UQCRHL, USP9Y, UTP14C, VAPA, XIRP2, ZFP28, ZNF140, ZNF180, ZNF268, ZNF283, ZNF394, ZNF397, ZNF43, ZNF582, ZNF584, ZNF586, ZNF587, ZNF587B, ZNF669, ZNF714, ZNF721, ZNF814, ZNF83
